Paper: PMC11373573
Source: Rummagene, which extracts columns of genes from supplementary tables. Genes are given as human symbols even where the study used another organism, and not in the table's order.

Column: KEPI_A_2392048_SM6011.docx-0-Annotation
Genes (12): PCDHA7 GLI2 PCDHA5 PCDHA8 PCDHA3 PCDHA10 PCDHA6 SRD5A2 PCDHA1 PCDHA4 PCDHA9 PCDHA2

Column: KEPI_A_2392048_SM6009.docx-0-gene
Genes (35): ARX NR5A1 CYB5A AKR1C2 DHX37 ZNRF3 SOX8 ZFPM2 AKR1C4 HSD3B2 GATA4 POR DMRT1 HOXA13 SRD5A2 INSL3 LHCGR SRY MAMLD1 AMH SOX9 NR0B1 STAR TSPYL1 AR MAP3K1 AMHR2 SAMD9 CYP11A1 DMRT2 HSD17B3 WT1 CBX2 DHH SOX3
